Source: Rummagene, which extracts columns of genes from supplementary tables. Genes are given as human symbols even where the study used another organism, and not in the table's order.

Genes (10): CCL5, CCR5, CD14, CXCR4, IL10, IL1B, IL6, LTA, TAP2, TNF
Column: v1.xml-Table_1-Gene

Paper: PMC4533832
